Paper: PMC3414224
Source: Rummagene, which extracts columns of genes from supplementary tables. Genes are given as human symbols even where the study used another organism, and not in the table's order.

Column: ijn-7-3787.nxml--Formula
Caption: 90/Cremophor EL/Transcutol were constructed. For each system, 14 mixtures were prepared, as depicted in **Table 2**  Composition of self-nanoemulsifying nanocarriers constructing phase diagram A (Caproyl 90, Cremophor RH40, and Transcutol)F1F2F3F4F5F6F7F8F9F10F11F12F13F14
Genes (10): F10, F7, F5, F11, F12, F9, F2, ATP5PF, F3, F8
